Paper: PMC12536008
Source: Rummagene, which extracts columns of genes from supplementary tables. Genes are given as human symbols even where the study used another organism, and not in the table's order.

Column: fmicb-16-1681344.nxml-Table_2-Complexes
Genes (10): C2, C9, C7, C5, C6, C3, PLAC8, SUPT20H, C4A, C12orf57
